Paper: PMC11018948
Gene lists read by software from the paper's tables and supplementary files (Rummagene). Names were converted to human gene symbols, whatever the organism studied; row order is not kept.

Column: Table_1.xlsx-Supplementary_Table_1_hub_genes-X5_Mar
Genes (179): KXD1, PLIN5, TNFRSF1B, AFF1, GALNT2, DAPK2, APOBR, EZH1, FURIN, NHERF4, HSPA1A, ZNF92, HSD17B13, TBC1D1, MYO1F, MEGF6, TPD52L2, ARID4A, RNF130, ING1, CSF3R, SDHB, LRFN1, NLRP6, PANX2, XRN2, MRPL14, PPP4R1, TLE3, ARHGEF11, SSH3, DGLUCY, RNF20, ZDHHC18, ADIPOR1, GALNS, MGAM, WNK1, CFLAR, BIN3, LASP1, CHERP, CTAGE4, AHCY, ARHGEF2, NADK, FOXO4, NOMO1, TBC1D3G, PRKAB1, TFG, RRP12, UBALD2, REXO2, IFI27L2, USP3, SIGLEC10, FIG4, SETD2, CYP4F12, PLIN4, ANXA11, COQ10B, CCNJL, GABARAPL1, MBOAT7, DGAT2, NCF4, ACAP3, RMND5A, PHC2, ABHD2, NFRKB, C3orf62, USB1, FCGR2A, GNPDA1, MAEA, ZNF24, TYK2, PPP1R21, SNX27, SLC2A3, HCK, E2F4, UBE2J2, GDPD3, CRK, RIPOR2, PPCDC, PILRB, ZNF274, SLC9A8, TSPYL1, CUEDC1, NLGN3, ACSS2, RNASET2, GLE1, UBAP1, TMEM127, ZNF384, MYD88, IMPDH1, IL17RA, CHRNA7, LSP1, RGL2, CIDEC, NENF, TUBA1A, ARID1A, AKAP10, ATG16L2, SCPEP1, RNF169, LCAT, NPL, ARRB2, CAPN3, APOBEC3B, MNDA, LRP10, ERH, CDK5RAP3, SNAP23, KIF13A, TCF20, GAB2, H3C3, ACTMAP, BST1, SLC31A1, MAPK3, GRB2, AP3D1, DOCK2, GNG10, ZFAND3, NOTCH1, CWC25, PIAS4, TMUB2, PADI4, MIDN, TFE3, H4C2, SRF, NDUFS4, MEX3C, POFUT2, SLC16A5, AVL9, RDH5, H6PD, TMEM185B, PLCB2, PGD, EXT1, HCLS1, RCN3, SERTAD3, ARHGEF6, DYSF, ALG8, ATOSB, MAML1, PDE6D, PRKCD, APMAP, ZYX, PDLIM7, PACSIN2, NCOA1, IFI27L1, ZDHHC7, RNF114, PPM1M, RAF1

Column: Table_2.xlsx-Supplementary_Table_2_hub_genes-AASDHPPT
Genes (220): EED, FBXO30, MFAP3, SPECC1, LNX2, NAPEPLD, PLK3, GSKIP, MORC3, HNRNPL, BORA, THAP1, ZNF616, SLC7A6OS, OBI1, ABCD2, PER1, TBC1D23, MED17, EGR4, CCP110, HAPSTR1, DESI2, JMJD6, ZFYVE1, MED21, GRWD1, GTF2E1, PTPRO, RNF34, SFN, MMS22L, PPM1D, SACM1L, ZNF17, PAPOLG, CMTR2, TXNDC15, ZNF576, ZNF212, QTRT2, PSMB5, ELL2, EMSY, USP38, E2F6, OTULIN, ZNF239, PRPF38B, BBS12, DCP2, TP53RK, TOGARAM1, MINDY1, SERTAD2, IGIP, RAB22A, TRNAU1AP, TNFAIP3, KRR1, FPGT, ZNF555, CLK4, ZBTB41, NFKBID, YARS2, HNRNPC, ZNF547, SCYL3, VTI1A, HMGCR, ZNF180, PURB, ZNF284, CBR4, CSRNP2, ELMOD2, EZR, RPP25L, LPAR6, ZNF564, MRPL27, ZBTB24, MAFF, SCAMP1, NUTM2G, TFRC, SOCS4, ZNF780A, EFR3A, RGS18, CSTF3, BBS10, TIMM21, CCDC117, FOSL1, TUBD1, YOD1, PIGV, GIMAP8, ZNF518A, MIS18A, HMGCL, KBTBD6, RHOU, PRMT6, DDX20, ZNF35, USO1, TRMT1L, RSBN1L, RARS1, SYAP1, SOWAHD, BOD1, TIPE2, JUND, BCDIN3D, KNOP1, C9orf40, ZNF425, ANKRD46, CD83, SLC35C1, SNX13, USP37, KBTBD7, RAD1, METTL13, DARS2, NR4A2, ZNF549, PARD6B, GPAM, NUP42, FBXL18, MGAT2, EPC2, PPIL1, DNAAF10, MIS12, ZNF260, RRP8, SAC3D1, MRPL17, HGH1, HYLS1, SPIN4, OARD1, BKGD, CTDSPL2, C2CD5, UMPS, MRPS14, ZNF830, GEMIN6, CCDC28A, UBR1, TMEM168, C3orf38, SLC26A2, MTO1, FASTKD3, DYNLL1, THAP2, TMEM186, LIN54, ZBTB3, MTIF3, ZNF823, CSTF1, PSMD5, ZNF184, YAE1, MTRES1, ZNF268, SIRT4, NAT1, CDC42, KLHL9, RNF14, ZNF540, FANCF, PUS3, TRMT10A, HSPA1B, ANKHD1, ZSWIM3, WDCP, ZMYM2, UBFD1, DBT, PARS2, NACC2, KIFBP, BFAR, COA6, RHBDD1, AREG, LCMT2, MFAP1, ANGEL2, GALNT7, UQCC6, MSANTD4, KIFAP3, KDM4A, NR1D1, RIMOC1, ZCCHC10, NEMF, KCMF1, ALG2, PURA, TMEM68, MTERF3, PDRG1, TAF1A, FYCO1, POLR3A
